Source: Rummagene, which extracts columns of genes from supplementary tables. Genes are given as human symbols even where the study used another organism, and not in the table's order.

Genes (21): APCDD1 EEF1A1 CCND1 USO1 CREM CLU BTG2 SAE1 TPM1 CHST15 PLAU HSPA5 BMP2 LEPR TIMP3 WNT5A PMAIP1 TGFA PTHLH NF1 PTK2
Column: or-43-01-0075.nxml--Gene_symbol
Caption: We generated a network with 22 DEGs related to cell proliferation and apoptosis processes (**Table II**)  Network of 22 differentially expressed genes identified in the CHST15 knockdown cells related to cell proliferation and apoptosis processes showing interactions with CHST15APCDD1BMP2BTG2CCND1CHST15CLUCREMEEF1A1HSPA5LEPRMIR17HGNF1PLAUPMAIP1PTHLHPTK2SAE1TGFATIMP3TPM1USO1WNT5A

Paper: PMC6908928
